Paper: PMC9977806
Gene lists read by software from the paper's tables and supplementary files (Rummagene). Names were converted to human gene symbols, whatever the organism studied; row order is not kept.

Column: fonc-13-1064616.nxml--Interleukin
Caption: (p=0.003), IFN-γ (p=0.012), and TNF-α (p=0.049), IL-2 (p=0.04), and IL-5 (p=0.007) levels (30) (See **Table 1**)  Serum interleukin families’ importance and function in lung cancerIL-1 superfamily: IL-1 subfamilyIL-1αIL-1βIL-33IL-1 superfamily: IL-18 subfamilyIL-18IL-37IL-1 superfamily: IL-36 subfamilyIL-38IL-2 (common γ-chain) familyIL-2IL-4IL-7IL-9IL-15IL-21IL-3 familyIL-3IL-5IL-6 familyIL-6IL-11IL-31IL-10 familyIL-10IL-19IL-20
Genes (14): IL6 IL11 IL37 IL10 IL7 IL2 IL4 IL3 IL9 IL15 IL5 IL31 IL38 IL18
